Source: Rummagene, which extracts columns of genes from supplementary tables. Genes are given as human symbols even where the study used another organism, and not in the table's order.

Genes (57): A2M, AGT, ALB, ANG, ANGPT1, CLU, CPB2, EFEMP1, F10, F11, F2, F5, F7, F9, FGG, FN1, GP1BA, GSN, HGFAC, HPX, HRG, ITIH4, KLKB1, KNG1, LUM, MRC1, MST1, NID1, NRP1, PLG, POSTN, PPBP, PROC, PROS1, RAC1, S100A9, SAA1, SERPINA1, SERPINA10, SERPINA3, SERPINA4, SERPINA5, SERPINA6, SERPINA7, SERPINC1, SERPIND1, SERPINE1, SERPINF1, SERPINF2, SOD1, TAGLN2, TF, TGFBI, TKT, TNC, VTN, VWF
Column: 12967_2020_Article_2669.nxml--Entrez_gene_symbol
Caption: **1**  Proteins identified as being altered in COVID-19 disease categorized according to biological processes: vessel damage (16 proteins), platelet degranulation (11 proteins), coagulation cascade (24 proteins) and acute phase response (9 proteins) in PCOS and control womenAGTANGPT1ANGEFEMP1GSNHPXITIH4LUMNID1NRP1POSTNRAC1SERPINA4SERPINF1TGFBITNCVTNA2MCLUFN1GP1BAHRGITGA2B ITGB3PPBPSERPINA5SERPINA6SERPINA7TAGLN2VWFCPB2F2F5F7F9F10F11FGA FGB FGGFGGHGFACKLKB1KNG1PLGPROS1PROCSERPINA1SERPINA10SERPINC1SERPIND1SERPINE1SERPINF2ALBMRC1MST1S100A9SAA1SERPINA3SOD1TFTKT

Paper: PMC7753500
